Paper: PMC2963646
Gene lists read by software from the paper's tables and supplementary files (Rummagene). Names were converted to human gene symbols, whatever the organism studied; row order is not kept.

Column: v1.xml-Table_2-Closest_gene
Genes (21): ACSBG1, ANKRD50, BMP10, BTBD3, CEP120, CLDN16, CSNK1G3, DENND1A, DYTN, EYS, LHFPL6, LMO2, LSAMP, NCALD, NRXN1, POMP, PPP2R2B, PRKAG2, PTK2B, SSPN, SUCLG2

Column: v1.xml-Table_3-Gene
Genes (16): AAK1, AHRR, BEST3, BRINP2, CAT, CTIF, MSRB3, MYCBP2, PRRG4, RBM8A, SLC7A14, SLIT2, SON, TBC1D17, TMEM273, TMPRSS13
